Paper: PMC4303599 (part 4 of 5)
Gene lists read by software from the paper's tables and supplementary files (Rummagene). Names were converted to human gene symbols, whatever the organism studied; row order is not kept.

Column: jgenv03p0029s1.xlsx-supplementary_Table_S2-Unnamed_53
Genes (86): ASL, SIGMAR1, NT5C3A, NDUFAF2, ARPC2, TRAK1, ASAH1, CWC25, F11R, PAQR4, TOMM22, FUBP3, ST3GAL1, S1PR4, GTPBP3, OSBPL2, CXCL12, KHDRBS3, YES1, CNPY3, GPRC5C, CD70, TNFSF12, RTN4R, DYNC1H1, OSBPL1A, FGF3, CBLL1, TANC2, HAGH, NTSR2, SOX3, TMED2, ARHGAP20, CAB39L, FAM81A, EXOC2, MIDN, ATP11B, GJC2, CDK2AP1, ACOT13, UGT2A3, SLC7A5, INPP5E, HMOX2, KPNA1, IL20RA, MUC12, ANGPT2, MED30, SECISBP2, MYBPC1, TRIM17, RPA1, ACER1, AGRN, TUBGCP5, CDK7, SACK1F, PPA2, TSGA10, AHR, ZNF704, TMEM140, MMP14, DDI2, GPRASP2, SMPD3, NECTIN1, SOX5, BAD, MRS2, MAP3K6, POLR3GL, TLR9, MYO7A, ECHDC1, IRAK1, DCAF10, MN1, SMAD6, HAPLN1, MRFAP1, TDRD3, NOL4

Column: jgenv03p0029s1.xlsx-supplementary_Table_S2-Unnamed_54
Genes (84): FBXO17, STK10, MBD1, LRRN1, ABCA1, GFER, TAF1D, ZDHHC23, HGD, TOM1, TUSC2, DUS3L, APOOL, VPS26C, PHC3, CRELD1, CD24, HHATL, CISH, GNG8, TMEM64, MYCN, ZNF346, DNAJA2, RBCK1, RPL4, KLHL8, RELCH, TIAM2, KCNJ10, LMBRD2, TAF9B, EPHA7, TTC21A, CIT, PYGO1, PPME1, EDN3, BPIFC, DYNLT1, HIF3A, SYT16, PLEKHG1, RHBDL2, TRIM42, KRTCAP2, FUT9, PHKA1, YWHAZ, MBNL1, MED10, PLPP6, CDAN1, FPGS, STMN2, RCC2, STX3, TMC7, ZNF239, HTR2B, VDR, GTPBP10, MAN2A2, FASTK, ADAMTSL4, PID1, LANCL1, TMEM150A, U2AF1L4, HDHD2, TCF7L2, BCAR3, PRSS23, JADE1, FAAH2, TM2D1, SGCB, SLC19A1, RAET1E, CALCB, COL8A2, APOA4, TP53, YWHAG

Column: jgenv03p0029s1.xlsx-supplementary_Table_S2-Unnamed_55
Genes (84): IQSEC2, PFDN1, MTCP1, RNF40, NDE1, PRICKLE2, LYZL6, LOXL3, RNF139, COL10A1, SUN2, CCDC50, NGEF, KLHL7, PUF60, PLCB2, ZNHIT2, TOP3B, SMAD1, PLA2G3, MPST, PSPH, SHANK3, PKLR, CLDN9, ARAP2, PLCD4, NETO2, PTEN, HECW1, DNAAF1, AXL, PSMC2, RGS6, ADGRF3, FARS2, CDH6, LAMP2, SLFN12, NNAT, CIDEB, CCDC120, MRPL57, TRIM68, SCAND1, TGDS, KCNMB1, TXNRD3, YJU2B, CDK8, PLPP2, ITGB3BP, BICRA, ALKBH5, SH3GLB1, SERF1B, MGST2, SGPP2, LRRC49, ARCN1, GAD1, ARF1, EFNA4, EPGN, ZMYM5, CHST5, PROKR1, PNPO, P2RY1, SALL1, ZCCHC3, TRIP10, DENR, PODXL2, GTF2H3, SCFD1, ECE2, HOOK3, CYB5B, TMEM154, SEC22C, PGAM2, EAF1, TMT1A

Column: jgenv03p0029s1.xlsx-supplementary_Table_S2-Unnamed_56
Genes (84): PPARD, ODAD4, SPRED2, RNF144B, MED24, HCFC2, URB1, DDX31, H3-3A, AP4S1, PLXND1, FAM53B, WNT3, CDK5R1, ARPC5L, DDIT4L, SNX5, DLX2, MAP3K13, CACNA1I, PTPN11, RYR3, WDR6, DERL1, PLEKHN1, RNH1, PRICKLE1, RPGRIP1, SYT17, NAA15, TRDN, LILRA4, MYCBP, CCDC68, GALR1, CDC42EP5, CHUK, TFCP2, LIMS1, ASB17, NME6, FCER1A, NRG4, DBNDD1, CDHR1, TRAF6, EHHADH, HEXIM2, TMED10, FOXE1, NAV2, AKAP17A, NSF, HNRNPF, RREB1, MTRR, TSPAN8, EPHB6, RPL7L1, HECTD3, PARP8, BMAL2, AZGP1, TAGAP, INTS7, ITGB4, FUT7, CWC27, ITCH, MRPS11, ALDH1B1, MFAP2, CPXM1, TMLHE, HSF2BP, DAGLB, CDC42EP1, OLR1, BRD7, WDR17, SLC36A4, PCDHA6, ANKRD50, ATG4A

Column: jgenv03p0029s1.xlsx-supplementary_Table_S2-Unnamed_57
Genes (81): SYT12, HMGA2, SLC25A16, CSTA, STYX, HNF1B, IZUMO1, RBM24, PPP4R4, PRPF38A, NAP1L5, TRIAP1, YIPF3, KAT8, ZNF664, AKAP10, CUL3, CDK6, ANKFY1, CA4, AMOTL1, HIVEP3, RPS23, FBXO38, FGG, PRDX5, TPSB2, MORC4, SARDH, A2M, FOLR1, MYH7, SLC46A1, ATE1, SLC35D2, RPS6KA4, MACROD2, CRYM, ZBED3, PKP2, TSPAN3, PI15, GFAP, CTBP1, HSF2, MED31, PMP22, CYTIP, TERF2, PKD1L2, SCAMP3, ISY1, VEGFB, KRT9, KDSR, RAD21, HOMER3, SOWAHA, DNAJC1, BMP4, DCLRE1B, FBXO41, KRT79, RASGRF2, B3GNT7, SLC6A11, SLC25A44, LRRC8A, NUCB2, DOK7, SMC1A, DNALI1, ZNF76, BEST4, PRUNE1, ZNF546, DAZAP2, FAM20B, ITSN1, FSD1L, NFATC4

Column: jgenv03p0029s1.xlsx-supplementary_Table_S2-Unnamed_58
Genes (80): CDK5RAP1, LETMD1, ITIH3, LCE5A, CRIP3, TMPRSS11F, TMEM138, MB, DNAAF11, LMTK1, PRKACA, AEBP2, PPP1R7, EFNA3, CHST3, TUBB2B, SORCS3, GDA, UBC, SLC26A4, UBE2U, PXN, PPT2, GDAP1, NEK7, THNSL2, UBB, KLRG2, CEP70, TNFSF12-TNFSF13, ARMC8, JUP, SLC8B1, GTF2IRD2, ELF4, PPIF, IP6K2, TAC3, PLEKHA5, GPN1, QKI, DUOXA2, AFAP1, COX10, MST1, GRK4, ADAMTS19, PTGDS, POFUT2, TMEM135, NFAM1, SYNJ1, ST7, PRR7, RTN4RL2, PCYOX1L, JPH1, CA11, B3GALT2, ANKHD1, ZNF79, RPN2, NUP188, FANCL, ZBTB45, CTSF, RAPGEF3, RABEPK, MEIS1, CPT1A, KPNB1, KCTD15, COL11A1, PPP4C, PIAS1, EPS15, SERPINB1, SEPSECS, TWSG1, GPNMB

Column: jgenv03p0029s1.xlsx-supplementary_Table_S2-Unnamed_59
Genes (74): PIEZO2, SLC36A1, ITIH4, MTHFS, MEX3C, MEGF6, NTF4, MSX2, RAB39B, FEV, ACE, ITGB6, CSTF2, KCNS3, RER1, SLC2A4RG, MEF2B, LTO1, ICOSLG, FSIP1, RFX3, LAMA1, CGGBP1, SLC25A20, CAPN12, ZNF684, GALNT6, RXRA, TMEM50A, UBA5, MAFB, ST3GAL5, TBC1D9, WDFY1, PCGF6, WNT9A, KRI1, PRDM10, KLF16, NLRP7, GOSR2, PRKCA, TUBA8, SLC26A1, COL5A3, B3GAT2, GNG4, MIER1, MAF, IL22RA1, CXCL14, SUGP1, MTIF3, CNOT6L, ATP1A3, ADSS1, MAP7D3, MAN2B1, PPP1R15B, THBS1, PMF1, TCEAL8, NRIP1, LAMP1, SOX11, BTF3, SLC22A14, TMEM108, ETV6, UNKL, MRPL43, LTK, CNNM1, MYC

Column: jgenv03p0029s1.xlsx-supplementary_Table_S2-Unnamed_60
Genes (70): TAL2, KHDRBS1, GALNT3, PPP1R1B, ACSM1, HACL2, ZBTB26, SPATA18, OGG1, CAND2, THOC3, PLA2G2C, KANK4, KCND3, DCAF11, STK16, POLR1D, UBL4A, MLXIPL, NEIL1, EIF3F, ABTB3, HAP1, ZNF106, RNF146, TEAD4, CLCN3, GNPTG, PANX2, CCPG1, DCDC2, TRIM39, ERCC2, CDC50A, ATXN7, SEZ6, MRPL9, ITM2A, RCE1, SPAG11B, XBP1, RDM1, LMO4, CA13, LNPK, PTGIR, NFE2L3, PLA2G2A, MXD4, PTPDC1, GCNT2, TDRD6, ORMDL2, OLIG1, ZNF485, RNF31, PSTK, NCKAP1, NEDD4, GLB1, IGFBP7, NXPH2, ARHGAP26, BDH1, STK39, ZNF608, VAC14, SPON2, EML4, KLHL1

Column: jgenv03p0029s1.xlsx-supplementary_Table_S2-Unnamed_61
Genes (67): RHBDL3, HES4, TNNC1, TPPP3, RCN1, SEC61A2, ITGA9, SNX18, LMO2, MMGT1, ARSI, CHDH, GGN, SURF2, ZNF215, PHB2, GRPR, KMT5C, CX3CL1, STON2, SKIC3, AKAP1, EGFL8, DOCK8, PALM2AKAP2, PHEX, TM4SF4, HSPG2, FAM156A, APLP1, ARL6IP6, MAP7D2, WDR45B, DAPK1, GHDC, LTB4R, HCRTR1, NUCKS1, SIAH1, PXDN, SLC12A2, SHISA4, MLLT1, MED4, IL36B, RAP1GAP2, NEK10, GSTM4, MSLN, TECPR2, DDX25, RAB40C, MYEF2, HS3ST4, PTP4A3, MALT1, KDM1B, RNASE1, HAVCR1, SPAG7, MED6, COPS6, NAT1, ARHGEF19, CREB1, DDX50, RLN1

Column: jgenv03p0029s1.xlsx-supplementary_Table_S2-Unnamed_62
Genes (66): CHGA, SLC25A45, THAP4, SNX22, ITPR2, SIGLEC15, SEMA4G, TRIM47, MBNL2, DPF1, BAIAP2L2, RPL37A, CELSR3, FABP1, PRND, ANGPTL6, NUBP2, KCNN1, OXCT2, HSPB3, ZMIZ2, SIRT5, RENBP, HSD17B12, KHSRP, TBX15, SERPINE2, RARA, IGFBP3, PENK, PRKDC, EFHC2, SYNGR2, BAIAP2, TRPM2, HR, SOBP, LEPROT, PTPN2, RBM3, CYB561, GOLGA7, SLC9A8, AMPD3, RNF111, CD47, IGFL2, ARRDC5, POGLUT3, ZNF488, CHST8, SMPDL3B, PPARG, MAST2, HIPK2, SNX6, MBD2, MEIS2, ERCC1, PCED1A, NAALADL1, STARD5, CACNG5, CX3CR1, SKA2, MTA3

Column: jgenv03p0029s1.xlsx-supplementary_Table_S2-Unnamed_63
Genes (66): NEU2, DNAJC12, RHOU, FBXO34, MCM3AP, DQX1, SLC2A4, SLC22A17, VCP, REM2, DEFB103B, FLNC, ELFN2, IDH3A, SUPT3H, LPAR5, LSM14A, CCDC85A, ATL2, ZSCAN9, STOX2, TRPV2, PECR, SLC29A4, ZNF322, TTC1, ALAS1, RRP1, MYL6, GSTCD, SOS1, CDKAL1, WHRN, CNTN5, CDK5, IL19, CPM, RASSF8, CELSR2, TMTC1, RAB29, GK5, HABP4, NUAK2, TERF1, UBE2J1, ADARB1, CALR, LAMC1, PROM1, LYST, BACE1, PEMT, ZNF512B, BCL2L12, TSPAN13, SPA17, GALNT7, NFS1, ZNF25, SLC9B1, UNC45A, DCBLD1, ITGB1, SBK1, TAAR2

Column: jgenv03p0029s1.xlsx-supplementary_Table_S2-Unnamed_64
Genes (65): KCNC1, CFAP44, USP21, MYO3A, GALM, PACSIN3, CLIP4, CDK16, SLC4A7, MEGF10, VMP1, DOT1L, PAXIP1, SLC35G1, ANKRA2, ENO3, GATA2, CALCA, PARS2, POU2F3, NUTF2, TSLP, GNA15, GDF11, SLC38A4, UPK3B, PKHD1L1, TSPAN31, DNMT3A, HEATR5B, FEZ2, L1CAM, VANGL1, KLHDC4, OAZ1, RERG, CEP78, CASK, PPP1R18, NR2F2, SHC1, STX1B, INSM2, C1QL3, PUM1, SLC9A5, HEBP2, SLC25A26, CTTNBP2, PTPN21, LRRC1, FN1, DDX55, FXN, SLC20A1, COTL1, NOMO2, TPCN2, GAS2, STX16, MPPED2, CDH23, MREG, PPIL2, DHX29

Column: jgenv03p0029s1.xlsx-supplementary_Table_S2-Unnamed_65
Genes (61): CSNK1G1, TNNT1, BTRC, MNX1, DAB2, TNPO2, TGFA, ACP2, BAX, RPS6KA2, ALKBH2, TOGARAM1, RMI1, TMEM132B, KAT6B, SLITRK6, YRDC, RAB6B, RNF217, SLC35B4, CPA5, NUDT7, ALPK2, CYP2J2, MKNK2, SPINK6, ZNF207, ZSCAN31, ACOT8, CLYBL, SALL2, GNPDA1, SLC16A1, CADM4, GJC1, THEM4, FNTA, PKNOX1, UNCX, NPY5R, ACTR3B, DCLRE1A, SOCS2, TPT1, SH2D3C, TARBP2, EFHC1, MKLN1, SLC8A1, CTTN, FZD6, IFI27L2, RHOA, ATL1, NIPSNAP1, CAPZB, C5AR2, ACAN, SLC2A3, ABHD11, PRRT3

Column: jgenv03p0029s1.xlsx-supplementary_Table_S2-Unnamed_66
Genes (63): STK3, PANK1, MAPK12, CRTAP, SLFNL1, ING4, RYR2, CDKN2D, KIRREL1, MUSTN1, TSPAN15, F2RL3, ANKRD17, ZNF579, RAD54L2, CCDC102B, ZNF746, C2CD2L, SUSD4, NUP58, SEMA6A, LEMD2, TXNRD1, TRIM36, CTNNB1, YEATS4, ARRDC1, RNF122, SEC61B, PBX3, C1GALT1, LNX2, PKN3, LAMC3, ARMC6, LRP6, FJX1, SOCS4, HAS2, CYP26B1, AQP8, PDGFC, RASSF2, UNC5CL, ZNF275, NSUN6, MCTP2, DRC11, RHBDD2, RDH14, CTNNAL1, PC, SCN9A, FUNDC1, PNKD, POP7, ATP6V0A2, SLC25A30, PPP2R2D, VSIG8, IL1RAPL1, CLDN10, SAMD4A

Column: jgenv03p0029s1.xlsx-supplementary_Table_S2-Unnamed_67
Genes (59): CRISPLD1, MYO6, WWC3, HSD17B11, TMEM86B, ELOC, CASP3, GJA3, CARS2, VANGL2, HTR4, FTMT, NR2F1, CAPRIN2, HECTD1, STOML2, ANGPTL7, DNAJB5, CCDC77, ERLIN2, CST1, BTG1, RBM14, CRTAC1, DIRAS3, ZNF154, SH2B3, SYTL5, REXO2, IGF2R, HS6ST3, TUBA4A, SGK2, GPR39, MYO1C, ZDHHC12, CPT1B, GPSM1, ACOX2, VASH1, CFC1, RNF38, JMJD4, MCPH1, ECPAS, PCSK1N, PITPNM3, DHODH, BAIAP3, CDC37L1, RELT, APPBP2, NRP1, ING2, CCR10, WDR97, L3MBTL2, RAB36, XKRX

Column: jgenv03p0029s1.xlsx-supplementary_Table_S2-Unnamed_68
Genes (60): PTTG2, H3-3B, LANCL2, ABCB9, LINGO4, SYNJ2, ERP44, NSMCE1, GYG1, ASCL1, NRXN2, GPLD1, ARPC3, FGF22, TAB3, STAM, NTS, MMP16, SLC2A12, ACADL, CYP1B1, ATOH7, KCNA7, LYPD1, ARX, ADCY7, SETD7, CSDE1, TRMU, MMUT, GRAMD1B, LYSMD2, CRIM1, SCAF4, PMPCA, IL22RA2, TMEM128, KLHDC3, CSTF3, GSDME, REXO1, JRK, MID2, LRPAP1, NLGN3, SEC14L2, AVIL, CEP126, PAG1, LYPD6, TNNT2, PLXDC1, PHLPP2, FAM111A, DUSP22, FOXN2, SGPP1, DISP2, PCDH15, NALCN

Column: jgenv03p0029s1.xlsx-supplementary_Table_S2-Unnamed_69
Genes (60): BAG5, PRPSAP1, KCNAB3, SUSD5, PKNOX2, GLRB, PRDM2, RBM12, WDR86, ARG2, SPAG16, FABP2, PIGM, HEBP1, OGFOD1, NEXN, SHANK2, GYS1, GSTM5, PKIB, LGALS8, KDM1A, PURB, BAG2, TMIGD1, TRIOBP, ZNF277, TSHZ1, RAB11FIP1, CAPN3, PLIN2, ABCG1, TM7SF2, DUSP18, ECD, SMG7, BATF3, LIN37, SEMA3E, DCPS, TMEM164, DAZAP1, MCF2, KIF24, SLC46A2, SARS2, FST, FAM91A1, RXFP1, GPR183, ESD, CDKN1B, NLRP14, MOB3B, FGFBP3, PXYLP1, TBC1D8, RAD9A, FCAMR, IKBKB

Column: jgenv03p0029s1.xlsx-supplementary_Table_S2-Unnamed_70
Genes (58): MYO1E, SP2, ADAMTS8, SLC25A46, PIK3CB, MAD2L2, MESP1, DPP7, OTOS, CHRNB4, THRA, KDELR3, TLCD3A, SNRK, HSD3B7, FRAS1, ATP7A, FBXO43, NLGN1, PTPRG, ABHD4, CRACR2A, CNTFR, TOX3, CCL15, IKBKG, STOM, NME3, GARIN4, GNAQ, KCNJ12, HTR7, VDAC3, TRHR, TCEAL7, PNPT1, MASP1, ICA1, DNHD1, VPS37B, WNK4, RIBC2, VEZF1, SNX11, FCRLB, EGFLAM, MGAT5B, ZNG1E, PTP4A2, VWCE, CSNK2A2, KLHL29, LYL1, ADAT1, DTX2, WWP2, PRUNE2, ANKRD1

Column: jgenv03p0029s1.xlsx-supplementary_Table_S2-Unnamed_71
Genes (56): DUS2, SMIM43, SLFN13, BMF, AGAP2, CCDC74B, STAT5A, GATAD2A, SURF6, ATP6V0E2, TMCC3, PRODH, FRMD5, LRRCC1, PRMT2, C6, MFN2, GPD2, CCN6, TRIM72, AKR1B1, RSPO1, CHMP2A, THRAP3, NDUFV3, SLC26A7, FREM2, MID1IP1, OLFM1, NOS1AP, SNX9, ANKRD29, DCAF8, BCL2L10, CEACAM21, GLA, FZD2, RASL11A, UFC1, SLC26A11, MYOCD, DPP8, DLX5, FBXL3, MYO1D, B3GNT2, UBQLN1, RNF180, PWP1, METTL2A, PTPRF, PREP, ETV1, BMP1, FUCA2, DHRS7

Column: jgenv03p0029s1.xlsx-supplementary_Table_S2-Unnamed_72
Genes (56): ANKRD33, MED26, HAPLN3, KLHL13, GNE, CPEB1, GJA1, IQCB1, WDR41, SAMD5, LIN54, XCR1, TONSL, ACER2, PIM2, IMMT, SYCP2, INHBE, PPP1R9B, DACT3, RAC3, PCDH1, NAP1L4, TJP2, PIGU, THOC5, CHAD, CSPG4, ELAVL3, ATP2B1, FAM133B, SIX1, NMRAL1, PPFIA1, PLCD3, GMPPA, RSU1, APBB2, USP39, GET1, SERTAD4, SLC20A2, CAPS, PTPN14, RALA, GAB2, GPR162, INTS11, PPIP5K1, AANAT, ABCB4, ZNG1B, KCNQ5, SEC11A, FOXD2, NENF

Column: jgenv03p0029s1.xlsx-supplementary_Table_S2-Unnamed_73
Genes (56): CLOCK, BICDL1, NAA40, AOC2, RAB3C, ZNF671, NPR2, FGD6, TGFB2, GLUD1, EEF1AKMT3, RHEBL1, DLAT, DDX52, KCNT2, PCDHGA8, LIMK1, ENPP4, F8A1, MAP3K5, CELF5, S100A1, CUTC, EFHD2, NF1, YEATS2, RAB3D, KTI12, TMEM68, GLS2, LGI4, SPOCK3, PCYOX1, PITX2, TTC12, PLOD2, WEE1, F12, PWWP3B, TPK1, ZNF214, PLA2G2F, PUSL1, CDON, ASCC1, SPNS2, CYP4F22, DHRS3, CCDC85B, ENTPD2, DYNLRB1, CCT7, USP8, LMX1B, TARS3, LIX1L

Column: jgenv03p0029s1.xlsx-supplementary_Table_S2-Unnamed_74
Genes (52): PIAS3, EXOC6, MPZ, NCOR1, ZIC5, R3HCC1, CRTC2, TCAF1, IFNAR2, CHRNG, MCF2L2, TSFM, RACK1, PM20D2, SMARCAL1, AKR7A2, RELL2, SLC35G2, RNASEH2B, APEX2, ETHE1, WHR1, CASC3, NLRX1, DAB2IP, ARHGEF10L, ANAPC2, ZNF287, MTHFR, FBXL22, LCAT, SEC14L3, TIPE3, CAPN6, HDAC4, ADAMTSL1, PDE9A, CASZ1, DNAJB4, TUSC3, DEFB103A, TMEM87A, S100A5, FUS, PPARA, SCG5, ST6GALNAC2, SOCS6, ASPHD1, QSOX2, VCAN, ZNF697

Column: jgenv03p0029s1.xlsx-supplementary_Table_S2-Unnamed_75
Genes (52): TIMCC, KLF2, CATSPER1, PLAAT1, ARVCF, MTMR14, GTF3A, ZYG11A, DNER, CLIP1, TRRAP, CARD14, FAM43A, FAN1, RAP1GAP, GLIS2, ZDHHC20, AARSD1, MAPRE3, DOC2B, GAREM1, LGR5, OMP, TRAPPC8, TAB1, OSR2, DCAF5, GLP1R, KLHDC7B, BMPR1B, ACBD7, HES3, ALAD, OSTF1, PNMA6A, ROBO1, RNASEH2C, ERAL1, PRRC1, MAML3, LRRC26, BNIP1, KBTBD7, ATP6V1G3, CCNJ, ADAT2, GNG11, ZNF830, ONECUT2, VPS26A, HADHA, FOXA3

Column: jgenv03p0029s1.xlsx-supplementary_Table_S2-Unnamed_76
Genes (50): UBE2L3, IKZF4, FRK, CUL4A, ACYP1, ELL3, REEP6, CAP1, VSNL1, ART5, DNAJB12, FAM107B, PALM, LMBR1L, ADAMTSL2, PLSCR3, NKX3-2, CLK2, DECR1, TPM1, RWDD2B, FBXW10B, PRTG, SELENOW, RYK, WIPF3, MACROH2A2, AFG2B, LIG3, FBN2, SFXN5, CSK, PHYKPL, MIB1, C1QL4, SLC3A1, TGOLN2, ARHGEF17, NKRF, MTERF4, BRSK1, BTBD8, STOX1, LAMB4, RPS4Y1, FRMD4B, CNOT2, TMEM41B, BIN3, HOOK2

Column: jgenv03p0029s1.xlsx-supplementary_Table_S2-Unnamed_77
Genes (48): SC5D, MARK1, WDR19, NFATC3, CHRND, CSMD2, BMS1, NHSL1, VIPR2, FZD8, SERINC3, MAPK4, MED17, POLH, BGLAP, FGF18, SYT11, ABHD14A, RRAS2, CLEC12B, GKAP1, STK11IP, SLC6A12, ATG9B, SPRR4, METRN, ATOH8, USP20, ATP9B, MAGEF1, LMTK2, SLC17A5, BAZ1B, PPIB, EBPL, SULT1B1, NUP133, NBEAL2, LPCAT2, FBXW12, CSRP1, TMIGD2, POLR3D, DNAAF10, THG1L, GNAZ, GREM2, MEF2A

Column: jgenv03p0029s1.xlsx-supplementary_Table_S2-Unnamed_78
Genes (47): OPLAH, TNFAIP1, TMEM59, FBXO22, MMP27, CFDP1, CTNS, LETM1, CHST9, DND1, GRPEL2, ANGPTL5, KRT76, ZC3H7B, VPS25, GPR19, CSNK1D, DGAT1, SORCS2, RXRG, ZNF462, TMCO6, PLXNB2, TDO2, AMACR, GRIA3, ILF2, TMEM45A, ZFP3, SPTLC2, CPA6, COX4I2, CLK3, MYEOV, SUPV3L1, SNTG1, MAMDC4, PTPN23, TMX2, CACNG8, REEP2, CEP164, GPC4, DACT2, PRRC2C, CALU, SS18L1

Column: jgenv03p0029s1.xlsx-supplementary_Table_S2-Unnamed_79
Genes (46): COQ3, AASS, PDPN, SMURF2, KIFC2, ACAP3, TLX3, RNF125, CASP10, ZC3HAV1L, GDF5, SRP68, SERPINI1, CHRDL2, AIG1, EIF4E2, PLEKHO1, NPRL2, LRP4, SCCPDH, RCC1L, SUSD1, MFGE8, SLC25A12, TPRG1L, TMEM80, CASP9, NXPH3, SF3B3, PGA5, EIF4H, CDYL, FAR1, NDUFA5, EPHA6, ADGRL2, SRSF5, SHLD2, ST3GAL3, PIAS2, PAN3, COL23A1, NR5A2, B3GNT8, CIZ1, NUP62CL

Column: jgenv03p0029s1.xlsx-supplementary_Table_S2-Unnamed_80
Genes (46): PHF10, RAI14, PPP2R3A, PSEN2, TMEM94, MATN4, LIPK, ILK, RBM15, TRMT10A, TMEM237, SLC25A6, RPS6KA1, CARMIL1, SLC6A13, TXNL4B, IGF2BP2, ANXA4, RUFY3, VPS52, ILKAP, TBC1D7, PRR16, ORM2, CCDC191, PLA2G4C, VPS37D, PACS2, TMEM102, IL17RD, SUFU, APOO, UNC5D, HSD17B14, ABHD2, GNA14, FBXO28, RRM2B, SART3, MATN1, FBXO44, PHKG2, GDAP2, ACYP2, CASKIN2, MTX1

Column: jgenv03p0029s1.xlsx-supplementary_Table_S2-Unnamed_81
Genes (43): SETDB1, COIL, RAB22A, RCL1, CDH15, SART1, JCAD, RFPL1, FOXP2, FOXN1, RELL1, DNM1, KIF12, EEIG2, FAAH, HEXD, TPM2, DHDDS, AIFM3, TARBP1, SIPA1L3, LRRC8C, ATP6V1E2, TAS2R10, SNCAIP, PLEKHB2, DVL1, GABRA3, PPM1F, LDLRAD3, TACC2, NSFL1C, CCDC25, KDM3A, ANAPC5, MRAS, SHROOM4, SELENBP1, GMDS, VDAC2, EPO, NEDD1, WDR31

Column: jgenv03p0029s1.xlsx-supplementary_Table_S2-Unnamed_82
Genes (41): NPAS2, FOXJ2, MLX, SLC25A13, TTBK1, DEAF1, YJU2, PDAP1, CNDP2, MLF1, RFLNB, NGFR, PGLYRP3, TAFA5, ZMAT2, COQ2, CALHM2, BEST3, MYNN, MUC3B, KCNK15, PHF2, GPR12, PPP3CA, NDRG4, RASSF9, VCAM1, FAM120A, ZIM2, ADI1, ASB3, SNRPD3, NUP210, MAPK1, BCL2L15, LHFPL4, PXMP2, STK38, RAB8A, ROR1, UCP2

Column: jgenv03p0029s1.xlsx-supplementary_Table_S2-Unnamed_83
Genes (38): AAK1, TOE1, PTPMT1, STAT6, RAPGEF1, ITPRID2, SH2D4A, TMEM255A, S100Z, SAP18, ZFHX3, NAT14, SLC5A5, ADAM23, ANKDD1A, SLC35D1, GOSR1, SCN3A, DRD1, ASB16, AHNAK, ECM1, EWSR1, RNF20, ACKR5, IP6K3, ASS1, CCDC117, AGGF1, ISCU, CRAMP1, ARMCX3, EZH1, PDZK1, H2AZ2, USP48, INPP1, SPHK2

Column: jgenv03p0029s1.xlsx-supplementary_Table_S2-Unnamed_84
Genes (40): EFTUD2, PXK, CDH20, ARHGAP18, RAP2A, GALT, GDF1, FHL2, CLIP3, PNPLA3, USP7, LARP4B, FHIP2B, CAST, NUDCD1, GALNT17, SPATA13, DRC4, B3GALT6, CCDC137, FGFR4, CRADD, TMEM91, IL17B, LASP1, SH2B1, NCSTN, SOCS5, CCNA1, APOC2, SAMD12, GRK6, GFPT2, RGS12, PSMD2, MAP2K7, RBM20, PSMC4, SFTA2, EDC4

Column: jgenv03p0029s1.xlsx-supplementary_Table_S2-Unnamed_85
Genes (38): WFS1, FIGN, TCEAL3, FGFR1OP2, LCMT1, P3H1, SLC35F5, DDX49, RBM27, FIG4, GGT5, AKAP7, NIPAL2, APP, TMEM171, PCSK6, MTMR4, GNB1L, TMEM179, PRKCB, MYBL1, DMRTA2, PLXNA1, YBX1, SRGAP3, GBE1, F10, TMEM141, ZNF804A, SLC44A2, TDRD5, ACVR1, TCTN1, NOXA1, ABCC10, ATP6V0A1, SCN4A, GRIP2

Column: jgenv03p0029s1.xlsx-supplementary_Table_S2-Unnamed_86
Genes (36): CNTN4, VSTM2L, BLOC1S6, NR3C1, YARS2, DDA1, KLF8, TRIM6, DENND10, FOXJ3, DTX4, DNAJC17, DNAJC6, TACR3, AQP11, MBTPS2, SNN, ASAP3, SLC16A5, RAD9B, AASDH, RHOBTB3, CTNND1, MAP3K10, ZPR1, CRLF1, MGMT, NOAZFP, EMP2, ABCF1, POR, COX7A2L, CDKN2C, FBN3, SNTA1, AFAP1L2

Column: jgenv03p0029s1.xlsx-supplementary_Table_S2-Unnamed_87
Genes (34): TRIT1, NELL2, ZNF703, NEURL1, BRWD3, IGBP1, NKAIN2, APOL4, TCEAL1, CNGA3, ALDH9A1, PI4K2B, ZFYVE28, CUEDC2, PRDM16, B3GALT5, PEX10, PRKRIP1, BCL2L2, SCAMP4, RRAGD, WDR47, RUMY1, TMEM9B, PDIA5, TMT1B, EBF1, GAA, DNASE2, APH1A, PELI2, NXN, ETAA1, SPTBN2

Column: jgenv03p0029s1.xlsx-supplementary_Table_S2-Unnamed_88
Genes (33): SORD, IGSF11, CLCC1, CEP120, CTNNBL1, PCDHA2, CCNK, FTL, MON1B, HS3ST5, ACER3, DDAH1, IGSF5, WASL, AMIGO1, FAM124A, FEZ1, RGS17, TOLLIP, TMEM109, GPRIN3, POPDC3, FAM135B, UST, GRB2, CLEC11A, PLCXD1, NEO1, CCND1, HUWE1, SMAD2, RPAP2, IQGAP1

Column: jgenv03p0029s1.xlsx-supplementary_Table_S2-Unnamed_89
Genes (32): ZC3H7A, TDP1, AP3B1, MED14, DBN1, LONRF2, B4GALT4, UBXN11, ETNPPL, MCF2L, MSTN, B3GALNT2, MED15, NDST4, RAB37, ITPA, RNPS1, DDX19A, ATP6V0E1, WNT11, PAFAH2, WDR90, ZBTB2, ICA1L, MTF1, SCML1, PTPN13, NOD1, RAVER2, CCDC126, CMTM3, SLC24A3

Column: jgenv03p0029s1.xlsx-supplementary_Table_S2-Unnamed_90
Genes (31): LMBR1, ZFYVE26, KCNMA1, TTC8, TNKS2, HECW2, RBSN, SEPHS2, DYNC2I1, MMP23B, SCLT1, DLG5, POLR2D, MARF1, PSMG3, TMUB1, TCEAL9, B3GALT1, C1QTNF6, TRPC4AP, TMEM52, PITPNB, IL1RAPL2, MAP3K2, TPST2, NEDD4L, COL22A1, GRB14, RGS14, NUDT2, SKP1

Column: jgenv03p0029s1.xlsx-supplementary_Table_S2-Unnamed_91
Genes (31): NACC2, USP40, SHANK1, ZDHHC22, ATG12, TOPORS, SH3TC1, COPS7A, ALDH1L2, AMMECR1, DDC, SIRPB2, CCDC74A, NELFE, IFNLR1, RSBN1L, BDNF, PCTP, PIKFYVE, NRIP3, COQ8A, KCNC4, TMUB2, CACNG7, MED20, RGL3, IMP3, CTTNBP2NL, CSTB, SEC62, SH3RF3

Column: jgenv03p0029s1.xlsx-supplementary_Table_S2-Unnamed_92
Genes (30): NAGPA, POMZP3, CEP104, ZC3HC1, HMGN5, EIF4B, LHX8, REEP4, MYL6B, GABBR1, EPS8, SPN, PGM1, LARP6, ARMC9, NPEPPS, OGDHL, HMGN3, RNF145, UEVLD, HSD17B2, LMAN1L, LPAR4, CHST7, SRPK2, CCDC60, ANKRD13C, COL18A1, MAP3K3, PSENEN

Column: jgenv03p0029s1.xlsx-supplementary_Table_S2-Unnamed_93
Genes (29): SPOCK1, CCDC51, DCAKD, TM7SF3, MAN1A1, HAX1, XPR1, NAV1, DCLK2, TSPAN12, TRAPPC2, SLC9A7, TBX1, ACSM3, ATP11A, ITGA6, EDIL3, DNTTIP1, PDZD4, MEX3D, TPD52L1, PPP2R5C, EPB41L4A, GNPTAB, POLB, FRMD4A, PPP1R3E, NKX2-3, SPIN4

Column: jgenv03p0029s1.xlsx-supplementary_Table_S2-Unnamed_94
Genes (30): PPP1R3D, SETD4, GNG2, MAN1B1, SAAL1, CACNB2, SUPT16H, LRRFIP1, TMEM120A, GNAT1, DAGLA, NOL7, ALDH1A2, MCU, PON3, FKTN, UBP1, SLC25A17, TMEM62, CNTNAP1, EGF, SLC39A14, ATG2B, ZNF286A, HTRA2, CCSER2, MAML2, PPHLN1, ANKRD27, BEX3

Column: jgenv03p0029s1.xlsx-supplementary_Table_S2-Unnamed_95
Genes (29): GFI1, ZC3H3, QPRT, CDH26, GALNT18, GLCE, ZNF618, PEA15, MIGA1, SMURF1, PDCL3, OR51E2, PDP1, AHCYL1, DDO, AMMECR1L, TPSD1, TSKU, FKBP1B, ZNF33B, RAD51B, ARL2BP, B3GALT4, VRK2, INVS, CREB3L1, CLSTN2, XRCC5, ERCC8

Column: jgenv03p0029s1.xlsx-supplementary_Table_S2-Unnamed_96
Genes (28): KIF21A, THPO, BEX2, PCBP1, ASIC5, SMTN, RFX7, PRDM6, CHMP6, ELMOD2, CFHR1, ZMYM1, CDKL2, CADM1, SOX4, TSPOAP1, SLC11A2, SMPD4, KATNA1, CFL2, MTMR9, LEO1, BCL9, LDB1, NIN, DSTYK, PRR13, OR51E1

Column: jgenv03p0029s1.xlsx-supplementary_Table_S2-Unnamed_97
Genes (26): SLC1A2, CERS6, ACO1, DCAF1, TNFRSF8, KCNJ11, TRPS1, ANKEF1, PIP5K1A, XRCC2, TMEM65, MCUB, SH3BP5L, DYNC1LI2, ID1, HOXC6, TRIM40, EIF1AY, TBC1D14, LRRFIP2, FAHD2A, NEGR1, PGF, AP2A2, PPP3CB, VPS37A

Column: jgenv03p0029s1.xlsx-supplementary_Table_S2-Unnamed_98
Genes (26): SPR, SCAMP2, FGF2, SENP5, MEIS3, LRRN2, RBFOX2, FMN2, SLC27A2, FEM1A, UXS1, WRNIP1, LUZP1, BCS1L, ESYT2, TP53I11, IMMP2L, MOB3C, SLC2A5, GOPC, PDE4A, KIF26A, DENND2A, UBXN10, SMARCC1, MAGED2

Column: jgenv03p0029s1.xlsx-supplementary_Table_S2-Unnamed_99
Genes (26): KCNK12, LIMA1, RPS19BP1, LPAR3, OSBPL9, TRIM35, ZNF516, ABCB6, NRBP1, MAN1A2, MKRN2, SH3PXD2B, REC8, NEFH, NSMAF, TERT, RNF216, RBKS, EPB41L2, RAB5B, ZBTB34, NOL3, CHRNA5, CFI, SMAP2, LDHB

Column: jgenv03p0029s1.xlsx-supplementary_Table_S2-Unnamed_100
Genes (25): MAB21L1, CST5, SRI, TADA3, WDR20, DIP2B, HNRNPUL2, PI4K2A, HSPB1, ZNF24, MYO19, SEMA7A, BLCAP, GADD45GIP1, PLXNA4, EFCAB14, WDR5, LRRN3, GSG1L, HACD1, SHISA2, RBMS2, APOBEC3C, ENC1, RIDA

Column: jgenv03p0029s1.xlsx-supplementary_Table_S2-Unnamed_101
Genes (24): ZNF444, SLC25A19, YIPF2, EXOC8, GOLGA5, NPDC1, CACNG6, KCTD5, VCL, FBXW10, XPNPEP1, ANKH, NRK, RASA3, LGSN, SPOPL, ALDOC, LACTB2, CHCHD6, GRK2, PPP6C, ABHD12B, ADGRV1, ERC1

Column: jgenv03p0029s1.xlsx-supplementary_Table_S2-Unnamed_102
Genes (25): DNAAF5, SLC10A3, CPNE2, PTK2B, ALDH5A1, RBM17, GNG7, CCDC110, ANKRD24, USP10, TRIM55, DDAH2, PLSCR2, DENND2B, MTA2, TUBGCP3, TBC1D16, CNPY2, POLDIP3, ANKIB1, ADGRL1, MRO, CCNYL1, STBD1, CCNI

Column: jgenv03p0029s1.xlsx-supplementary_Table_S2-Unnamed_103
Genes (23): RPGR, CTCF, SLC8A3, MSH3, LPIN2, KCNMB4, FAM131B, YTHDF2, AQP12A, SLC25A40, CERCAM, ENTPD6, FREM1, ACSL6, LRRC27, IRS1, CCDC12, CTH, OTP, MICAL2, VWA5A, PI4KA, SLC23A2

Column: jgenv03p0029s1.xlsx-supplementary_Table_S2-Unnamed_104
Genes (24): SLC1A1, EPHA4, XRCC6, GAPVD1, ZNF93, BCOR, VPS8, RUBCN, KITLG, GALNT5, ADPGK, COL19A1, ZBED4, KCTD6, SLC16A10, TTC21B, RGS10, AP3M1, BUD23, PEX5, PPM1J, TMEM82, MDK, ANG

Column: jgenv03p0029s1.xlsx-supplementary_Table_S2-Unnamed_105
Genes (23): TTC19, GPR155, PABPC3, TENM4, MKRN3, TULP3, TEAD3, NR2C2, BOLA1, MAPK7, FOXC1, ZBTB18, CRHR2, NTF3, SYNGR1, PRLR, NOVA1, FBXO39, GBP7, ERI3, CTIF, CLPX, RBM18

Column: jgenv03p0029s1.xlsx-supplementary_Table_S2-Unnamed_106
Genes (23): DCDC1, GPR180, MBOAT1, PTH1R, SLC31A1, STXBP1, MACROH2A1, PAX4, SUPT20H, C1QL2, ALDH1A3, NFASC, PIH1D1, TMX4, ARHGEF11, ELMO2, WDR59, TBKBP1, MYH7B, EML2, TLCD4, TANC1, ARL4C

Column: jgenv03p0029s1.xlsx-supplementary_Table_S2-Unnamed_107
Genes (23): COMMD9, HDAC6, EMB, AAMP, PPP1R21, SLC41A3, MMP11, ENSA, CMTM7, HRK, YWHAH, ACVR1B, BEX1, GSE1, FGF21, NACC1, TCEAL4, CCDC93, RBM22, NET1, KCNMB2, FSTL4, HDX

Column: jgenv03p0029s1.xlsx-supplementary_Table_S2-Unnamed_108
Genes (22): TRPT1, PPP2R5A, SRD5A1, PFN4, SLC25A34, RUNX1, PRKG2, DET1, AS3MT, KIAA2013, ZC3H14, PCBP2, SAMD8, FBH1, RBBP5, TENM2, ARK2C, SYT10, ABLIM3, ZDHHC1, UNC13D, MAGED4

Column: jgenv03p0029s1.xlsx-supplementary_Table_S2-Unnamed_109
Genes (22): LRP11, TBX3, PABIR3, GATD1, ACTR10, SYNRG, IGSF8, SIM2, NTRK3, GCHFR, THAP7, EYA4, PDLIM4, CNEP1R1, AMPD2, CLCN2, HP1BP3, SLC46A3, PARG, CST9, BRD1, ORC2

Column: jgenv03p0029s1.xlsx-supplementary_Table_S2-Unnamed_110
Genes (19): SPOCK2, KLHL5, TOM1L2, SNTG2, EYA1, TMEM127, RAC1, LFNG, ZNRF2, RAB3B, TMCO4, CAGE1, FOXC2, GABPB2, LSM10, MGLL, FXR2, SLC35A2, GLDC

Column: jgenv03p0029s1.xlsx-supplementary_Table_S2-Unnamed_111
Genes (20): OXSR1, TMBIM6, NUDT8, HDHD3, CAMK2N1, MAST3, SPART, PYGO2, PPP3R1, ACTR1B, RAB3IP, CREBL2, DZIP1L, STARD10, GPBP1L1, KIFC3, PGPEP1, TMEM117, ZHX1, VPS18

Column: jgenv03p0029s1.xlsx-supplementary_Table_S2-Unnamed_112
Genes (20): GLB1L, FDX1, C1QTNF9, KCNAB2, SYT7, ZZEF1, STK25, CASP2, NCAM1, MSX1, DCTN2, STIM2, GMEB2, DDX42, SFMBT1, MICALL2, HIBCH, SLC61A1, GABARAP, EIPR1

Column: jgenv03p0029s1.xlsx-supplementary_Table_S2-Unnamed_113
Genes (18): PLB1, MYF5, MIF4GD, CLDN11, QRICH2, MRPL49, TNFRSF19, PIK3C3, BCKDHB, U2AF1, MPG, TEX261, PDGFB, GAB1, CYFIP2, TCEAL2, ZNF532, ZSCAN2

Column: jgenv03p0029s1.xlsx-supplementary_Table_S2-Unnamed_114
Genes (17): CAMSAP2, DXO, GATA6, GPT2, ALG2, COX20, CLCN1, NLGN2, ADCK5, ARHGEF2, NME9, USP37, RNF144A, ZNF511, NSD1, ARPC1A, PPP1R9A

Column: jgenv03p0029s1.xlsx-supplementary_Table_S2-Unnamed_115
Genes (18): MPI, FAM120C, KCNN4, STEAP1, GLIPR1L1, PIGR, CNOT6, EMC1, MYCL, TRIM4, BABAM2, FOXRED2, BEND3, PPCDC, FXYD6, CBR3, PCP4L1, PRDX6

Column: jgenv03p0029s1.xlsx-supplementary_Table_S2-Unnamed_116
Genes (17): IPMK, BRAF, LYRM1, IQCE, USP6, LSM8, CORO2B, QDPR, URM1, RTL8C, TMEM107, PTPRO, PGM2L1, PDXK, COL24A1, TSHZ3, CTNNA3

Column: jgenv03p0029s1.xlsx-supplementary_Table_S2-Unnamed_117
Genes (15): SSTR2, BCO2, ATP1B2, XRRA1, KIAA0319, EMX2, KCMF1, DUSP11, INO80B, MTMR10, ALDH7A1, CHML, PEX14, UBE2I, RTL8A

Column: jgenv03p0029s1.xlsx-supplementary_Table_S2-Unnamed_118
Genes (16): SCLY, LRRC20, PPP6R3, PMEPA1, GNAS, ADCY8, TM2D2, DOK1, MAP1A, ZDHHC7, ITLN2, STX12, FOXK1, MGAT4A, CBS, BRMS1L

Column: jgenv03p0029s1.xlsx-supplementary_Table_S2-Unnamed_119
Genes (16): PRR12, PEX7, GPR27, KMO, CD276, ARFIP2, LRRC28, DENND1B, EHBP1L1, ATG14, RBM8A, LDOC1, VSX1, CKB, EVC, NSL1

Column: jgenv03p0029s1.xlsx-supplementary_Table_S2-Unnamed_120
Genes (16): SCML2, ABR, RAB3GAP2, GRIN3B, B4GALT2, LRRC38, PSMC1, LPP, SMPD2, SIRT7, THADA, ARHGEF7, SHROOM2, ABHD1, DDT, ADGRA3

Column: jgenv03p0029s1.xlsx-supplementary_Table_S2-Unnamed_121
Genes (15): RBP1, VAMP2, FANCE, HJV, DNAJC7, MYH13, PCGF3, SGTB, PDE3B, COMMD5, CD101, EVC2, PAK4, ST3GAL2, WDR44

Column: jgenv03p0029s1.xlsx-supplementary_Table_S2-Unnamed_122
Genes (14): SLC35F3, AQR, KCNK2, MSL2, ACAD11, NUP210L, MTCH1, MSH5, ADAMTS3, MED19, EDA2R, DAP, LRIT1, IGLL1

Column: jgenv03p0029s1.xlsx-supplementary_Table_S2-Unnamed_123
Genes (13): MID1, XRCC1, KLF14, PDLIM1, NAPRT, ACSF2, NIF3L1, MYO16, ENPP1, FBXW2, EMID1, SNAI3, ADAM17

Column: jgenv03p0029s1.xlsx-supplementary_Table_S2-Unnamed_124
Genes (14): MORN1, NUP50, MIER2, ACAD10, ZNF436, TMTC2, ETV5, RAB15, TAF4, NT5E, PRKAG2, BDH2, TXNL4A, SCD5

Column: jgenv03p0029s1.xlsx-supplementary_Table_S2-Unnamed_125
Genes (14): CP, NRTN, THUMPD2, BCL11A, CPSF3, B4GALNT3, GCM2, CPEB3, ENTPD4, ZNF526, XYLT1, SDSL, COL4A6, CACNA1C

Column: jgenv03p0029s1.xlsx-supplementary_Table_S2-Unnamed_126
Genes (13): ZNF556, SLC17A8, BNIP3, TSPAN11, RABL3, RUNX2, FBXL17, GGA3, RPE, SLC4A3, RAPGEF4, SDK2, HAUS6

Column: jgenv03p0029s1.xlsx-supplementary_Table_S2-Unnamed_127
Genes (13): RRAGB, PTK2, CACNB3, FGFR1, TTL, AKAP8, ZMAT3, PEDS1, EHD4, EXT2, NME1-NME2, ACAD8, STK32A

Column: jgenv03p0029s1.xlsx-supplementary_Table_S2-Unnamed_128
Genes (12): LINS1, TUBG2, DMC1, NICN1, GRB10, CWC15, SLC67A1, AHI1, TBC1D12, PPM1M, TMEM39B, WDSUB1

Column: jgenv03p0029s1.xlsx-supplementary_Table_S2-Unnamed_129
Genes (12): VAMP1, HEATR5A, MARVELD1, CARHSP1, CDK12, KCNN2, HTR3A, ADAM19, PRKAG1, KAT5, BMPR1A, HYI

Column: jgenv03p0029s1.xlsx-supplementary_Table_S2-Unnamed_130
Genes (12): MPP2, STK24, RPL10L, TMEM53, SDC3, RASA4, BFAR, MYRIP, IL36R, CHMP1A, DNASE1L3, STRIP2

Column: jgenv03p0029s1.xlsx-supplementary_Table_S2-Unnamed_131
Genes (11): APOC1, ARL16, SCRN2, TBC1D3B, ARMCX5, HSPA12A, MANEAL, RASAL2, PTAR1, UNC5B, CCDC97

Column: jgenv03p0029s1.xlsx-supplementary_Table_S2-Unnamed_132
Genes (11): TMEM44, ZNF598, PFKP, TRUB2, PDK1, HOMER1, RAB43, FGD1, CLN5, TBX18, AMY1C

Column: jgenv03p0029s1.xlsx-supplementary_Table_S2-Unnamed_133
Genes (10): KANK1, METTL4, FOXA2, ACOX3, SMG6, TAFA4, TLN2, CHD7, RINT1, DGKI

Column: jgenv03p0029s1.xlsx-supplementary_Table_S2-Unnamed_134
Genes (10): ATRN, DTD1, SPIRE1, MACO1, PLA2R1, SIX2, MAL, KDM5B, CDC42EP3, SGSM1

Column: jgenv03p0029s1.xlsx-supplementary_Table_S2-Unnamed_135
Genes (10): TNKS, TMEM37, TUB, UIMC1, GPER1, CORIN, HHAT, RTN4IP1, NWD2, ARHGAP21

Column: jgenv03p0029s1.xlsx-supplementary_Table_S2-Unnamed_136
Genes (9): HS6ST2, USP46, STON1-GTF2A1L, NOTCH3, RTTN, GCNA, CAT, REPS1, TNR

Column: jgenv03p0029s1.xlsx-supplementary_Table_S2-Unnamed_137
Genes (9): SMO, SH3KBP1, TMEM161B, TPO, ARHGAP27, WDR54, KIF3A, CIBAR1, LRIG2

Column: jgenv03p0029s1.xlsx-supplementary_Table_S2-Unnamed_138
Genes (10): THAP6, OPHN1, IQGAP2, RRBP1, AAAS, GPAT4, DNAJC16, SAV1, CCDC8, F2RL2

Column: jgenv03p0029s1.xlsx-supplementary_Table_S2-Unnamed_139
Genes (9): CRTC3, SFRP5, SLC25A27, GABRG3, CAMTA2, TMTC4, NRP2, LDAF1, SLC39A4

Column: jgenv03p0029s1.xlsx-supplementary_Table_S2-Unnamed_140
Genes (9): CLN6, SEMA4F, SLC19A2, SMPD1, FBXO10, EIF4EBP3, PRELID2, ATP9A, SEC16A
